Paper: PMC9553985
Gene lists read by software from the paper's tables and supplementary files (Rummagene). Names were converted to human gene symbols, whatever the organism studied; row order is not kept.

Column: 41467_2022_33720_MOESM11_ESM.xlsx-2d-gene; 41467_2022_33720_MOESM6_ESM.xlsx-Anti-MAA_v_anti-viral_Li-Unnamed_5
Caption: exact test, whose abundance has been associated with a response to immune checkpoint inhibitor therapies**3**  Supplementary Data 3
Genes (1767): PUM2, ILF2, HSPA4, LARP1, DPY30, CDV3, ANP32B, OST4, BPTF, CRIP1, NRBP1, CWC15, EPSTI1, ARID4A, IKZF1, DUSP1, IPCEF1, KMT2C, HSPA5, SMAP2, CD28, TPP1, CD84, BOD1L1, TTC39C, LSM6, KPNA6, RFTN1, CERS2, STMN1, JTB, CTSB, DPP8, AKIRIN1, TMX4, IFI16, CCNI, TENT5C, MYH9, SNW1, SELL, ERP29, RBM17, PTPN2, MTPN, TRIM26, CHD3, MESD, PPP1R18, CIAO2B, CD3D, YARS1, SENP6, MBD2, OSBPL8, ENSA, SEPHS2, RPL37A, SAMD3, TAOK1, RPS28, CTSD, DOK2, USP34, CASP4, MEAF6, NECAP2, SRSF5, IK, RPS13, OGA, TMC8, NFATC2IP, RPL22, NEDD8, TBL1XR1, SNRNP70, RACK1, PSD4, MT1E, ARF1, CD3E, KLRD1, PCM1, TMEM50A, HTATSF1, PTEN, PDCD10, CD69, NLRC5, RNF19A, SRSF9, SRSF4, CCSER2, AP2M1, SURF4, SEC31A, RBIS, RPL39, YPEL5, RBM23, PTPN6, CCR5, OPTN, HSP90B1, SERINC3, MAP3K2, NPEPPS, RPS21, ZNRF1, UBE2Q1, PPP2R5C, NMI, EPS15, IFITM1, HNRNPDL, CYTH1, WAC, PFDN5, ARPP19, NOP10, RPL7A, TOB2, RPS6, FAM107B, RPL18, AZIN1, MLLT6, SF3A3, EIF4G2, CDC42EP3, CKAP2, NUDT21, SYNCRIP, RPL22L1, CORO1A, GLRX, SAR1A, MX1, HNRNPR, EIF4B, FBL, DNAJC8, FLNA, DHRS7, EIF2S1, DDIT4, RPL26, CHST11, SELENOT, CHURC1, CSNK2A1, DDX3X, RPL37, BRK1, SNX1, RECQL, TAB2, FNBP4, AKAP11, ERBIN, CCDC91, FAM120A, CIRSR, LIME1, TAOK3, YIPF4, PNP, WDR83OS, FNBP1, BACC1, EIF1AX, LCP1, B2M, PPP1CB, MAP1LC3B, PTPRA, SRPRA, EIF2AK2, WDR26, MAP2K2, PSAP, IL32, GALNT1, PHF11, DCAF7, ZNHIT3, UBE2N, HNRNPL, RPL27A, NCKAP1L, FLI1, HERPUD1, PPP1CA, CSK, UBA2, CTCF, SIPA1, PUF60, RIN3, RPS3, MCL1, PRDM1, CNOT2, MACF1, GTF2A2, USP48, ARPC5L, SZRD1, RSF1, AP2S1, PRPF38B, TRIM14, OGT, NCOR1, SEL1L3, BBX, NOL7, RBL2, PBDC1, NAA50, FOXO1, ITK, JUND, PAIP2, SMC2, UBE2Z, CAB39, ITPKB, HERPUD2, ARRB2, LSM3, RSL1D1, CCT5, MDM2, ATP1B3, SEC11C, CYTIP, UBXN1, DGKZ, ACTG1, CCDC142, HNRNPH3, RPL6, MIEN1, PGK1, KIF5B, TES, DSTN, USP7, DUSP4, NUP210, EIF3D, YWHAG, ARHGAP15, POLR2E, MFSD6, PLP2, UBB, MAPRE2, MDFIC, SEPTIN7, SAMHD1, EIF4A2, RPL10, MBNL1, PFN1, SPOCK2, PCED1B, CCDC12, SERPINB1, CMTM6, SAE1, UBQLN1, GIMAP6, GGNBP2, TRAPPC4, PSME2, ITGA4, PSMD7, BRD2, NCOR2, ARL6IP1, MAPKAPK2, SMARCA5, JAML, SLC20A1, TMBIM6, RBPJ, GTF3A, RPS12, TGOLN2, ATP1A1, BAZ1B, STK10, ORAI1, TAX1BP1, TIGIT, IVNS1ABP, FUBP1, CLDND1, NUDC, NAP1L4, PFDN1, DDX21, MACROH2A1, BCAP31, NSA2, JAKMIP1, CLSTN1, PPT1, RPS9, PPP2R5E, PRPF40A, PRP4K, WIPF2, HPRT1, APOBEC3G, STAT3, CYBC1, IL2RB, VCP, PJA2, ZNF706, CBFB, RAB29, ITGAE, SUB1, UBLCP1, PTGES3, SRSF2, IFIT1, EIF3A, UBL5, CTLA4, TAF7, UBE2G2, LCP2, MED4, RBCK1, CLEC2D, FKBP5, PCNA, PNRC1, TXNL4A, RPL29, SRGN, PPM1M, IRF7, NUCB1, PRKCSH, PPP2CA, ENO1, ZNF101, MSN, RNPS1, PHF3, STAT5B, UBE2D2, EEIG1, NASP, ESYT1, RNF181, GBP2, RPL7L1, PPP1R2, HNRNPC, DNAJC9, DYNLRB1, EVL, WAPL, H1-2, RIGI, MATR3, HMGN1, TM9SF2, GPRIN3, CD27, UHMK1, FUS, IFNG, MORF4L1, IGF2R, LRRFIP1, HLA-DMA, TYMP, CD8A, KLRK1, GDI2, TUBB, IST1, FCMR, EMC4, HLA-DPB1, KAT2B, PPHLN1, PSMB8, GZMB, RABAC1, STAT2, KPNB1, DHX36, PRPF8, PALM2AKAP2, PTPN7, TTN, JUN, SH3GLB1, HNRNPLL, PSMF1, CSF1, NHERF1, ATM, SSU72, SMC4, ATF4, RBMX, DOCK8, PSMB3, PSMA3, LPXN, FXR1, PARP1, TUT7, SRRM2, NR3C1, APRT, OSTC, F2R, LCK, MAPRE1, RAN, TRIM8, SERBP1, VTI1B, ZMAT2, GPBP1, UBA52, RPLP2, IMP3, HMGB2, DYNC1H1, TMEM167A, CD37, RPL28, C19orf53, COPB1, RORA, ITGB1, ACIN1, SRP19, VMP1, LY6E, HDLBP, PCMT1, SRSF3, EIF1, BIRC3, RSRC2, NUCLEOLIN, ANKHD1-EIF4EBP3, SLC2A3, ALOX5AP, IQGAP2, PNN, CLTC, GZMA, MAN1A2, GIMAP5, SPN, IFI27L2, TXNDC17, LASP1, CREM, PTPN18, UBE2L6, CCDC69, WIPF1, NHP2, THEMIS, ODC1, HLA-C, SSR4, SNRPD1, EIF4H, MZT2A, PTPN11, GBP5, COPS6, CALM3, SUPT16H, GPSM3, TCP1, CSTB, MANF, CDC25B, SF3B1, EDF1, PCSK7, PPIA, PLSCR1, RPS5, SUMO3, NFKB1, POLR2G, TERF2IP, FOS, PARP9, RPS8, DOCK2, PSMA1, NONO, SELENOK, PSMD2, ATP6V1E1, PTTG1, RAB10, EPRS1, H4C3, ARPC3, TOP1, ZFR, RPS24, ZNF207, FYN, UBR4, LAMP1, EZR, SIGIRR, CNPY3, BAZ1A, RBBP6, DOCK10, ARHGAP30, POMP, NIBAN1, GOLM2, HFE, EIF4EBP2, EIF2S2, IAH1, PRKCH, HERC1, ARPC4, CCNK, CIB1, FERMT3, TMEM59, RPL9, GOLGA7, VAMP2, PREX1, PDCD5, SH2D1A, TAF9, CGGBP1, RAB21, BHLHE40, CACYBP, PDCD1, RNASET2, MRFAP1L1, EIF3I, CD2, ITM2B, BTN3A3, SASH3, BAZ2A, DEK, EWSR1, RPS27L, RNASEH2C, KMT2E, CXCR6, RSRP1, ZBTB4, INPP4B, CD5, RNF4, RPL13A, ARL6IP5, CCT2, PTBP1, CYLD, ORMDL3, GTF3C6, XRCC6, GIMAP2, BIN2, CLNS1A, ARID5B, TMCO1, PARP8, RPS19, BTN3A2, PTPRC, HSP90AA1, CCNDBP1, FAM89B, CLTA, PSMB4, ACTN4, STAU1, ANP32E, UBE2D3, GNAI3, TMEM14B, ATG12, PRMT2, PIM2, EFHD2, S1PR4, M6PR, PIM1, SETD2, XPO1, SNRPE, ID3, AIP, SCAMP2, FLOT2, SFPQ, ZCRB1, SARAF, VAMP5, PPP1R11, KLF6, PIK3IP1, SLTM, TIAL1, PPIB, THOC7, RBM3, SSBP4, NME2, DNAJC1, RNF145, NKTR, REEP5, PPIG, ERO1A, ACTR3, ABRACL, TGFBR2, ARID5A, PIM3, XRN2, ATRX, RCSD1, CD53, CTDNEP1, IFITM2, HECA, YWHAZ, GOLGB1, TANK, AFTPH, UFD1, BDP1, TCEA1, SYNE2, RPL31, CSNK2A2, CCT6A, RPS4X, SYF2, VIM, TMOD3, CASP3, RASSF5, PSMD8, GNB1, PSMD4, H3-3B, DNAJB11, CLIP1, PCBP2, HSPH1, CAPZB, RABGAP1L, SNRPF, JAK1, SLA, TPT1, TNRC6B, ACSL5, TAPBP, ANAPC16, RAB8B, NUP50, EVI2B, TRIR, RTRAF, GOLGA4, CYFIP2, TRIM28, MT2A, RPSA, CRKL, HLA-DRB1, AKT1, UBXN4, ZC3HAV1, HNRNPA2B1, UBE2H, AP2B1, PCBP1, LTB, PSMB9, API5, ICAM3, SIRPG, MAP4, STX16, TCF7, RNASEH2B, SHISA5, EEF2, GNB2, VCAM1, FRG1, CDK2AP2, PPP4R3B, SET, ZNF655, RPS20, PDIA3, APOL3, CALCOCO2, SMARCE1, RPL41, TNFAIP8, UXT, RNF7, WARS1, RPL17, PA2G4, AKAP9, GGA2, CUTA, ASXL2, JUNB, FCRL3, TTC3, YBX1, GSPT1, HNRNPU, DARS1, CD96, TOX, GYPC, U2AF2, OASL, RPA3, PPM1G, BUD31, LAMTOR5, SNRPD3, KLF13, EIF2AK1, NLRC3, LEPROTL1, CD7, TM9SF3, USP22, CNOT6L, SSR1, ZBTB1, PHIP, MIER1, SKAP1, PTPN1, DDX24, RCC2, ITGAL, RPL17-C18orf32, ISG15, MRFAP1, CAPNS1, CTSA, SF3B5, NUFIP2, RPL36A-HNRNPH2, H2AZ1, EIF5, GBP1, MYO1G, METTL9, SMARCC1, UBE2A, FMNL1, NPM1, SHFL, FSCN3, ITM2A, RAP1A, AIMP1, SEC61B, PDCD6IP, MAGOH, EIF5B, GNLY, STING1, ETF1, HLA-B, LIMS1, TUBA1A, CCT3, DIAPH1, SKA2, IFIT3, PDAP1, ARGLU1, DDX39A, GBP4, PPP6R1, SNRPG, CHD2, COPS9, FAM32A, HDGF, YY1, SVIP, STAT1, SMS, CEP85L, ATP6V0E1, ETS1, CD38, IL10RA, ARAP2, CDK13, TBC1D10C, STK4, CDC5L, SNX20, CALM1, CCDC85B, DDX5, ARHGEF1, CLEC2B, SNURF, IFI44, DDX46, EIF5A, FXYD5, ERAP1, RWDD1, ENY2, DYNLL1, UBC, DDOST, FBXL18, CAPZA1, STT3B, ZC3H15, LYST, CREB1, ATP6AP2, EIF3G, TUBA1B, ARID4B, PSMA5, WDR1, RPL36, S100A6, RPL5, ZRANB2, RNF213, ANXA5, CD44, NFATC3, LIMD2, CNOT8, CNTRL, IFITM3, PPP1CC, SYNRG, TALDO1, C21orf91, GIMAP7, SIVA1, ARIH2, STK17A, RPL38, RPN2, SPCS1, MAP2K1, CBX5, PPP1R7, TBCA, RPLP1, ATP2A3, SRSF11, RBBP7, ANP32A, BTN3A1, RAP1B, VAMP8, CALM2, PHF20L1, SETX, SMC3, TMEM123, PNISR, MAP7D1, PRKACB, BRD7, ANKRD11, MYL12B, CD63, LGALS1, MAF, SAMSN1, C6orf62, SYTL3, ALDOA, NSD3, TMED10, RPL8, NKG7, VOPP1, APOBEC3D, BSG, ZAP70, G3BP1, SPTAN1, RPS6KA3, RPL27, SCAF11, OAS1, SLA2, KCNAB2, RER1, EID1, LAMTOR4, PSMD6, RPS4Y1, NAA38, PEDS1, RUNX3, ELOB, HLA-E, FYB1, CLIC1, ADSS2, WAS, ENTPD1, TRIM22, ADGRG1, ARHGAP45, TMA7, TXNL1, SNX3, USF2, FGD3, PSMB10, PPA1, CYRIB, HSPB1, ATP6V0C, POLR3GL, COL6A3, SH3BGRL, TPR, TMED2, PAK2, HMGA1, H1-3, SUPT5H, RBMS1, PABPN1, RAC1, RPS19BP1, OAS2, EEF1D, LNPEP, SRI, SHKBP1, U2AF1, TSC22D4, IFI35, SMG1, OAZ1, PAFAH1B1, RNF10, NCOA1, SPCS2, MAT2B, RPL30, VASP, HLA-DRB5, HCST, SMCHD1, PPP1R12A, GRK2, CD8B, CDK12, RPS27, PVRIG, PSMD1, TAF10, HDAC1, SNRNP200, SERPINB9, ITSN2, RAPGEF1, ATP2B4, KIF2A, ANXA7, RPL3, IFI6, ATF7IP, CD48, ARF6, ITGB2, SEMA4D, SPATA13, ANXA6, LAT, RPS3A, SNX5, GLG1, DNAJA1, HMOX2, CD47, GSTP1, CDC42SE2, GIMAP1, COMMD6, PDIA4, GZMK, ANXA11, ANXA2, MTDH, ARHGDIA, CXCL13, FLT3LG, TMED4, U2SURP, DENND2D, MYCBP2, FOXP1, LPIN2, PIK3CD, TSPAN14, RPS17, SCAMP3, ATG3, CCND2, PSMA7, GCC2, CXCR3, RPS25, CTSS, MCM7, STMP1, RPS10, PTP4A2, RO60, TAP1, MAPK1, NOP56, ASH1L, ERAP2, GRK6, PBXIP1, TMEM248, RESF1, IRF2, ANKRD12, YWHAQ, LSP1, PSMD14, HLA-A, MYO9B, PTGER4, CELF1, CFLAR, ISG20, PYHIN1, RPS2, PEBP1, HNRNPF, CDKN1B, RPL36AL, BTG1, PLEK, ZC3H13, ITGB1BP1, JPT1, PUM1, CARD16, RAB11A, BZW1, CHMP2A, TRMT112, UGP2, EVI2A, YWHAH, HNRNPK, ZNFX1, N4BP2L2, RAB27A, USP15, CTSW, ADD3, CHD4, XBP1, FNTA, DBNL, DAD1, LMAN2, PCGF5, STAG2, SLFN5, RSL24D1, IFI44L, COPA, PRR13, SRP72, SERF2, RBM14-RBM4, ERGIC3, AGFG1, DGKA, PTPRCAP, CHURC1-FNTB, TRAF5, PHLDA1, RASAL3, RHOF, POLR1H, ARPC1B, UBE2B, KLRB1, CAPRIN1, THRAP3, CMTM3, SERP1, C16orf54, DNTTIP2, CCT8, ARL4C, RNF187, USP8, GATA3, ARHGDIB, LYAR, SNAP47, NEMF, SLAMF6, HDAC2, SYT11, PPP1R16B, BIN1, PNRC2, ATXN1, SNU13, PABPC1, ABHD17A, XAF1, SNRPD2, PRDM2, LRP10, DDX39B, GLIPR2, SUZ12, CALR, NIN, IDS, RPL15, ATP11B, WNK1, TTC1, PLEKHF1, RBM5, LDHA, IER2, USP47, RHOH, DAZAP2, ZC3H11A, SAP18, UBALD2, TOP2B, SAMD9, ZFP36L2, FIP1L1, RBM8A, CD52, IWS1, SLK, RABL6, TXN, ADAR, TYMS, BTF3, TUBA4A, HAVCR2, TPM3, DIP2A, GTF2F1, CD247, TRIM69, CTDSP1, EMP3, DDX60, RASGRP1, GLIPR1, PTPN22, SUGT1, GZMH, LGALS8, SUMO1, YTHDC1, SP140, KIAA0040, CTBP1, RETREG2, EEF1A1, LSM5, PDCD4, DDX50, EIF3E, ACTR2, PRF1, RPL19, TNIP1, VAPA, GIMAP4, ARLN, GALM, ATP6V1G1, HLA-F, POLR2K, TXNIP, FAU, SF3B3, ANAPC11, GPR171, SH3BGRL3, CSDE1, METAP2, PSMB7, SLC38A2, PIP4K2A, MOB3A, TCF25, UBE2K, BST2, HUWE1, EIF3H, EIF3M, MAP4K1, PARP4, AKNA, RHOG, PTMA, VPS29, ZFAND5, RBM22, RHOA, HP1BP3, GNAS, FKBP3, EML4, SRSF1, RILPL2, LTAP1, CAPZA2, AKAP13, ANXA1, SEC11A, BUB3, IL7R, SNX17, MAP2K3, ARPC5, CHMP5, SEC61G, RASA2, FTL, NACA, HMGB1, ZNF24, PSME3, RPS27A, KRAS, KCTD20, RPS29, FAM3C, EAPP, SRP9, RPS23, TAGLN2, PRRC2B, RGCC, ROCK1, EOMES, CD4, ADD1, KDM2A, NUP62, NT5C3A, ITGB7, GNG2, LAPTM5, TMPO, RALBP1, PRKAR1A, SSRP1, FRYL, CNOT1, KAT6A, DNAJB1, ZFP36L1, SUN2, CCND3, TASOR, GMFG, GRB2, IRF9, SF3B6, RANBP1, DENR, ZBTB38, MKI67, POLR2J, PPP4R3A, EIF3J, DHX9, UBE2G1, EMB, PHACTR2, ZBTB7A, RSAD2, RAD21, RPL13, TMSB10, RAB1B, COPZ1, PBRM1, ARFGEF1, SNRPB, CEBPZ, VPS4B, FASLG, BBLN, XRN1, PAPOLA, XRCC5, YPEL3, PLEKHB2, PRDX1, SNRNP27, SH3KBP1, CCAR1, RPL23A, ACP1, ERP44, ST6GAL1, CAPN2, DNMT1, REX1BD, SP100, TMC6, NUCKS1, CANX, AHNAK, RPS16, HNRNPUL1, NDFIP1, COPE, RPS11, HOPX, SYNE1, S100A11, CCL4, LGALS9, DYRK1A, PSME3IP1, CELF2, SSR3, UTRN, PTTG1IP, YWHAE, SELENOW, STK17B, DCP2, TRIM38, PRKCB, RIPOR2, WTAP, KMT2A, C9orf78, LGALS3, REST, PAXX, RPL23, CAST, ARF3, PSMA4, SLC38A1, TRAPPC5, NIPBL, TNFSF10, MZT2B, ELF1, EP300, HCLS1, RALY, ST13, BCLAF1, CDK6, SQSTM1, CDC37, RPL4, APOL6, SP110, DDX18, MBP, LBR, GSDMD, SSR2, MYL12A, PPDPF, CASP1, SIT1, HMGN3, DNPH1, TMED5, MITD1, MCM3, UBTF, DDT, RPS15, UBE2I, DEF6, NFATC2, ABI1, HSPA1A, CPNE1, TRIP12, H2AZ2, SUSD3, RAB7A, TMEM258, HNRNPA1, SF3A1, S100A10, MKNK2, GABARAPL2, CD3G, RAB8A, SPEN, TRAF3IP3, SYNGR2, DDX23, DYNLT1, CDC50A, G3BP2, USP9X, TACC1, TWF2, ALKBH5, RPL18A, ATRAID, HNRNPD, ANAPC5, PSMB2, MEA1, APMAP, TMSB4X, GNA13, HSP90AB1, WDR82, CIRBP, MGAT1, EIF2S3, PPP2R5A, DYNLL2, UBE2L3, CHST12, RPL12, DAXX, FLII, H2AC20, DRAP1, CD6, TMEM109, RPL35, S100A4, NOP53, CCNL1, CNOT7, MCM5, SLAMF1, LUC7L3, UBA1, CKLF, SYVN1, CBLB, ELOC, ABHD2, HSPA1B, ELOVL5, ZNF644, SRM, RFC1, SELPLG, HMGN2, NPIPB5, RGS1, PAG1, PAFAH1B2, FAM53B, USP1, DUSP2, SRSF10, TSC22D3, RGS10, TOR1AIP1, HNRNPM, SPATS2L, ADNP, TPM4, AKAP5, LMAN1, SAMD9L, VPS28, RTF1, NFKBIA, ATMIN, SLU7, C12orf57, CST7, RBBP4, LSM2, DNAJA2, N4BP1, HNRNPUL2, SKP1, CD46, CSNK2B, ARID1A, RAB14, SRRM1, LSM7, ICOS, HNRNPA1L3, IL16, HM13, SON, ARHGEF3, RBM25, CDC123, USP16, ST3GAL1, RPL14, PSMB6, TBCB, H1-10, RPL32, MPHOSPH8, PGAM1, RAB2A, PSME1, MED13, TARDBP, BCL11B, ABI3, PARP14, EFCAB14, RPSA2, YTHDF2, IL27RA, WBP11, ADRM1, KTN1, EEF1B2, ZNF106, EPC1, PSTPIP1, INPP5D, RPS7, CCL5, RBX1, ZNF638, LITAF, PDCD6, LSM14A, ARHGAP9, PSMG2, TLE5, CD74, SNX6, BATF, MYO1F, NOP58, FAM111A, TLN1, ZFP36, ATP6V1F, PTBP3, HNRNPAB, HNRNPH1, SLAMF7, C11orf58, CD2BP2, PLAAT4, ELK4, CXCR4, TAF1D, PTMS, CNN2, SEC62, MIF, TRA2B, EMC7, TMEM230, ILF3, PSMC2, H1-4, EIF3L, BIRC6, HSPE1-MOB4, CYBA, FBXO7, TLK1, NAP1L1, ARPC2, DENND1C, HSPA8, RNF149, PIK3R1, EPB41, TGFB1, FKBP1A, SSB, MXD4, APBB1IP, CNBP, ACAP1, POLR2B, DDX17, PRRC2C, MYL6, PABPC3, STK24, GYG1, CFL1, RPA2, CCT4, CCDC88C, SUMO2, ARCN1, HLA-DQA1, JAK3, NAPA, C12orf75, CD164, RTN4, ARHGEF6, PDS5A, OS9, PSMB1, IRF1, PSIP1, FAM78A, LRBA, DR1, POLR1D, ZYX, ARHGAP25, BRD4, CDC42SE1, LAG3, SH2D2A, PYCARD, HNRNPA3, ID2, TRAPPC1, NUB1, IRF2BP2, CEP350, BTG2, KDM5A, ARL6IP4, RPL11, PSMA2, PPP4C, MIS18BP1, TBCD, RAD23A, AUP1, MAT2A, CLK1, FDFT1, PLEKHA2, YWHAB, VPS13C, CCL3, LARP7, MAPK1IP1L, UBE2R2, CBX3, EIF3F, FOXN3, PCNP, TFDP1, PPP2R1A, SNRPC, EHD1, SERINC1, POLR2L, EIF3K, IQGAP1, MAZ, RSBN1L, SRSF7, TC2N, GNAI2, HDDC2, PDIA6, CTSC, ACTB, FGFR1OP2, RAD23B, MOB1A, SMC1A, RPL24, SH3BP1, THOC2, SAT1, EIF4E3, UFC1, ABCF1, ERH, PSMC3, TNFRSF1B, PKM, COTL1, HLA-DPA1, CD81, CAP1, WASF2, KHDRBS1, TAPBPL, ZNF292, SMARCA2, OAS3, ZNHIT1, DTX3L, SPCS3, SF3B2, RTF2, CREBBP, PSMC5, TBC1D4, TNFAIP3, APOBEC3C, SF1, HLA-DRA, CKLF-CMTM1, HSBP1, RBM39

Column: 41467_2022_33720_MOESM6_ESM.xlsx-DEG_clusters_Huuhtanen-Unnamed_6
Caption: exact test, whose abundance has been associated with a response to immune checkpoint inhibitor therapies**3**  Supplementary Data 3
Genes (1843): F5, SURF4, TXN, PSMG2, DCP2, GYG1, TBX21, DR1, PTPRC, ARPC5, NHERF1, RPL22, RPS6, PSMA4, UQCRFS1, CD3E, ATP5MC2, PDE4B, TNFRSF18, MAPK1IP1L, SGMS1, MYC, ADTRP, RAB27A, SGTB, CLPP, SNRPG, CD8A, CPSF6, MPDU1, ILK, MYO1F, SELENOW, COA3, BBLN, STARD7, SOD2, IER2, PRKCH, CHI3L2, H1-2, HCST, ALDOA, CCDC50, GAB3, ICAM2, FTH1, ZNF106, CAPRIN1, YWHAZ, REL, ATF4, RSRP1, NSA2, RNF214, HSP90AA1, CCT4, DCTN2, NUTF2, CHD1, NDUFB9, G6PD, SUSD3, MAP3K8, MVP, PRMT2, ITGAM, RBPJ, TEX264, TNFSF10, RNF10, NDUFA10, FTL, MT1E, SF3B2, CORO1B, RAB5IF, AP2S1, CD63, IBTK, MGAT1, GLRX, WDR1, SF3B6, LBR, GPI, RPS5, DYNLRB1, IGF2R, ETFA, GYPC, SLC25A3, RALGAPA1, HLA-A, CD58, SRRM2, EIF4G2, KIR3DL2, SCP2, CALCOCO2, REC8, MVB12B, INPP5D, SLFN5, CALR, CCDC107, GCHFR, FCRL3, UBE2L3, FAM177A1, LRRN3, ANXA7, SERTAD1, MAD2L2, TESPA1, PHIP, GADD45B, TMA7, PELI1, ATP6V0C, TRAT1, RPL29, EIF1, MIS18BP1, GGCT, RPL14, SARAF, H3-3A, IFI6, SH2D1B, CD82, RTKN2, FYB1, MT1F, BUB3, RPL24, TESC, PGM2L1, PARP1, SELENOK, CAMK4, DDRGK1, ATP5F1D, APOBEC3G, KIF21A, HIGD2A, LDLRAD4, PHACTR2, DECR1, RUNX3, SLC25A6, CRIP1, CD74, NOA1, RPL28, ARHGAP45, FOXP3, PTPN6, CYBC1, TALDO1, KLRC1, YPEL3, GPS1, DNAJC1, GTF3C1, SKA2, PIK3R5, GET3, RPS8, LAMTOR1, CHCHD10, RAC2, TPST2, IL7R, TRADD, YBX3, STX10, PDLIM1, ANXA6, HLA-DPA1, ARPC2, STK16, TGFB1, ZEB2, BSG, RAB6A, MYD88, MX1, NINJ1, STK38, DOCK8, NAA38, DNAJB6, COX5A, UCP2, HADHB, CNPPD1, YWHAH, CCL5, LCP1, CD2BP2, VSIR, TPT1, BACH2, MYDGF, SYNE2, ASCL2, SERTAD3, CAPN2, LNPEP, NCOR2, UQCRQ, EMB, ARF1, LGALS3, TMEM50A, EMP3, PIP4K2A, S100A4, NDUFS3, BZW1, ACTN1, SMC3, AIF1, MCRIP1, MT-CO1, SPCS2, SLC7A5, DSTN, GBP4, UQCR10, RGS9, MAP3K1, SH3BP5, ZBTB16, PI16, LPXN, IKBKE, TRPV2, ZNRD2, CCNDBP1, OSTF1, NDUFV2, SERINC5, SLC66A3, POLD4, NR4A3, NR4A2, BHLHE40, CTSA, HLA-C, SSNA1, MAP1LC3B, GSTP1, AP1M1, TMEM9B, CEMIP2, PSMD4, ACTN4, USP46, SATB1, SEC13, ITGB1, MCUB, TTC39C, PFKL, SAMM50, GRB2, EIF4H, RPLP2, GGA2, DNAJC8, GIMAP7, CLINT1, SNRPF, SNRPD1, KRT10, USP15, CRTAP, RILPL2, HLA-DRB1, HTATIP2, CD5, RPL35A, POLR2E, SRA1, GIMAP4, GLTP, ANXA5, MPG, PAXX, MRPL15, FAM53B, ITM2A, ELOC, DUT, TRIB2, UTRN, KRT1, TMEM256, IL21R, TMEM123, MT-ND3, TSHZ2, MRPL16, MSN, HIKESHI, PSMA7, PPP1CC, TMED2, PCGF1, IQGAP2, CDV3, PYCARD, CAPG, CRIP2, KIR2DL1, LPCAT1, GSTO1, IRF1, CD248, DDIT3, PDIA6, ZFP36, CORO1A, CBLB, CBX3, GOLGB1, YIF1B, CD55, FCMR, FLII, LAMTOR2, NBDY, RPL34, ATP5IF1, MYL6, UBE2E3, TMEM258, EHD1, XRCC5, PPP2R1A, SAMHD1, HLA-DQA2, CPNE2, DCPS, MZT2B, EIF2S2, DDX39A, KLRD1, COTL1, TUBB, MT-CO2, GRHPR, YWHAQ, NEDD8, PRDX1, NSD3, SESTD1, JPT1, EOMES, HIPK2, PEPD, RPL17, RPL32, ADRM1, ANKRD55, SH3GLB1, TRIR, PPP6C, RAD21, LSM1, EIF4E2, MACF1, XCL2, ODC1, AP3M2, ANAPC5, ATP5MF, CAST, UBXN1, ROMO1, NDUFB2, SH3YL1, KIR3DL1, NDUFB6, EFHD2, UBE2I, ATM, ELOB, BCL2, STARD3NL, MT-ND6, STMN1, SPTBN1, SRI, DYNLL1, TXK, PTPN18, IKZF2, FNBP1, MIEN1, IFITM3, UQCRC2, PDE4D, TIMM17B, ATF7IP2, RABGAP1L, IFNGR1, CHST12, PTPRE, H1-4, DNAJB9, RC3H1, TMED3, GNG2, PTTG1, PCSK7, DNPH1, PHF19, SPTAN1, SAMSN1, EIF3E, HINT1, IL2RA, PTMS, SH2D2A, RPS26, LDHA, CDC25B, CD244, ZYX, BBC3, PFN1, MDH2, RUNX2, PRDX6, NFKBIB, TRAM1, STING1, CASP1, UBB, PPP1CB, LRP10, NDUFA2, ARHGAP9, CD160, TIPRL, PCBD1, RNASET2, DGUOK, RSU1, COX16, RPL30, ACTR3, TENT5C, ZNHIT1, TOR3A, CDK2AP2, HLA-B, GBP2, ATG3, GSPT1, PARK7, AREG, YPEL2, PLEK, ANTKMT, CD84, LRRFIP1, HSPD1, FHIT, PSMD9, CNIH1, PPP3CC, PIN1, HNRNPC, NMI, ITGB2, UBL5, ATP5F1A, C11orf21, RBX1, IL6ST, PPP1CA, UAP1, CHST11, PCNA, OAZ1, MTCH2, TRAPPC1, MT2A, TSEN15, IDH3B, DDX17, NT5C, LDLRAP1, TOB1, H2BC12, EIF6, SPOCK2, GALNT2, COMT, TBCA, BIRC5, MVD, NFKBIA, SHMT2, BIN2, SH3BGRL3, MYADM, SRSF7, TIMM13, NCR3, CISD3, CFL1, SESN3, PRDX5, CHMP4B, IGFBP7, MT-ND5, HELZ, CARS1, RFTN1, SH3KBP1, PRPF40A, FBXO32, F2R, RAP1B, PRDM1, CCR6, RPL13, TFDP2, SELPLG, PER1, FOS, AKIRIN2, HNRNPR, KLF6, TNFRSF4, DIAPH1, TUBA1C, ORAI1, MCOLN2, RHOB, FABP5, RHOG, MLLT3, RPS4Y1, MT-CO3, LYN, CHCHD5, PDCD4, OASL, MT-ND4, RPL10A, OCIAD2, PHB2, RGS2, LAT, USP11, DUSP10, CD28, PCBP1, ATP5PD, TMX4, COPZ1, CEP78, SERBP1, MFNG, GNLY, RGS10, GLIPR1, ATP6V1D, STK10, LSM3, HS3ST3B1, USB1, TUBA1B, ELOVL1, PNPLA2, CDK17, GABARAPL2, MRPL10, SELENOF, CD81, TMEM59, PREX1, ZBTB1, TRAPPC2L, ZFP36L2, RIPOR2, STK17B, SCGB3A1, CXCR6, EIF3I, GDI2, FBXO7, SET, COPS3, PLP2, ZBTB38, CYBA, THOC7, SNRPD3, ENO1, UBL3, NACA, TSPAN2, PDZD11, JAKMIP1, TK1, PPP2CA, CIAO2A, HLA-DRB5, HLA-DQB1, ABI3, PROK2, TMCO1, HLA-DPB1, OVCA2, MRPS34, COX8A, NUCB2, UQCR11, RESF1, RPL39, KLRF1, CLEC2D, HERC5, ITGAE, PPP2R5C, ARRB2, ELP6, SPINT2, DNAJB1, DNMT1, SMC4, TBPL1, LYPLA1, FHIP2A, SNAPIN, CFLAR, PSMC4, INSIG1, C12orf57, SELL, ARIH2, SAMD3, KGD4, PHTF2, JUNB, RNF115, ERH, PLEKHG3, TUBB4B, TIMP1, CD53, RHOC, DGKD, PSMB9, USP10, CHCHD2, CMTM7, RASSF1, SLAMF7, PPP1R7, BCAS4, RPS24, BIN1, IRS2, PXN, SAT1, CLTB, A1BG, S100A10, SNRPA, ARL4A, JMJD6, WDR37, CARHSP1, ADRB2, ELOVL5, NDUFB7, CCM2, PDK1, EMD, LAP3, SRRT, MRPL52, CD6, LAIR2, CD47, ATP2B1, HLA-DMA, TUBA1A, H2AX, PAK2, POU2F2, RUVBL1, SDHC, H1-10, EGR1, TM9SF2, TGFBR3, AK5, PGAM1, IFNAR2, ZFAND5, SCAMP2, RTF2, VPS26B, SLC20A1, OPTN, ISG15, DDX6, ALKBH7, YES1, MMADHC, HERPUD2, CD247, CMIP, RAD23B, COX6A1, MRPL54, P2RY8, PSMC5, ACTR2, PIH1D1, PDIA3, DUSP4, SOCS3, KLRC3, NDUFB10, UBC, JAK1, ATXN1, MYL12B, SUCLG1, MRPL14, RPS12, HSBP1, RPLP0, CALM3, RPS23, EML4, SEC61G, CCNH, LSM6, UXT, TIAM1, ISG20, TGFBR2, HAPLN3, RACK1, LCK, WIPF1, DUSP2, PECAM1, MCM7, INPP4B, KXD1, LIME1, IRAG2, MT-ATP6, CDKN1A, CRLF3, PPP1R15A, ARL4C, C1orf21, BIRC3, GPX7, PLEKHJ1, CNN2, TMIGD2, PYM1, MRPL51, TMEM167A, CD79A, TLE5, RBCK1, FOSB, LGALS9, KRAS, SNRPE, CFAP36, PIK3IP1, PMVK, CSTB, HNRNPA3, RPL19, FUS, TRAF3IP3, JUND, RPS14, CMC1, ADK, SMARCE1, RPL26L1, WSB1, PRKACB, HENMT1, RELB, CTSS, TMEM160, ATP6V0D1, LAPTM5, THEMIS, CDKN1B, TERF2IP, NT5E, NOB1, LRBA, ATP5PB, CCR7, FKBP8, HNRNPLL, TXNL1, MRPL41, TMEM109, PSME1, PDE3B, CDC42, WASHC3, DDX21, ATP5F1C, ARRDC2, MCM3, RPS28, TSPO, FGFBP2, RPL15, GZMM, S100B, NKG7, HNRNPK, USP28, HNRNPD, HMGB1, CSRNP1, RER1, TPM4, EWSR1, GBP1, ABTB1, VCL, SEC11C, ATP6V1F, GNPTAB, RAB1B, THEM4, S100A11, NASP, CAPNS1, PSMB1, SNRPC, VOPP1, PCSK1N, CALM1, FBXW5, SNU13, ATP6V0E2, PDLIM2, RNF149, COA6, FDFT1, CDCA7, SELENOM, VDAC3, NUDT5, TIMM8B, PTPRA, MYL6B, SLC75A1, CCT8, CCDC57, NELL2, CASP8, CCL4L2, HERPUD1, GATA3, TNFRSF14, RPS15A, IL10RA, APBA2, PRSS23, H4C3, SSBP1, PTPRCAP, RPS13, PTP4A2, LIMS1, VCP, MCM5, NCAM1, MRPL28, TMSB10, RTRAF, DENND2D, IFT25, ITGB7, ACTB, DCUN1D5, METRNL, AUTS2, UBA1, IMPDH2, S1PR4, RORA, CTSH, DENND10, BRK1, ZNF22, MKI67, STK4, COX6B1, SEM1, DRAP1, PPP2R2B, PPM1G, OSBPL5, NCKAP1L, ENTPD1, NAP1L4, PSME2, NFKB1, MRPL37, NDUFB3, FGR, TPGS1, PRELID1, ARHGAP30, NFATC3, CYC1, RPS20, POP4, PABPC1, JUN, URM1, MRPL47, ACP5, IFITM2, ZBP1, ACTG1, CD38, BST2, RNF7, EIF4EBP2, RPS2, ETHE1, STAM, DCTN3, RAB37, TAGAP, REEP5, SYNGR1, MDH1, ERGIC3, STOML2, PLAAT3, GABARAP, ICOS, RIOK3, TIFA, APBB1IP, CHMP1A, LDHB, DGKA, SP140, HM13, PSMB4, GNG5, CDKN2D, SRSF3, AP2M1, UFD1, PBXIP1, XBP1, SUN2, BLOC1S2, NCOA4, CTSB, TUBB2A, NOP10, CEBPZ, NINJ2, NAMPT, POFUT4, BCL2L11, ABCA2, VIM, AP3S1, CDHR3, ZBTB7A, SMDT1, SUMO2, MAPRE2, TNFAIP8, CKS2, RPS17, HDIP1, SUB1, PCED1B, EZH2, TMEM120A, BTG1, LILRB1, RPS29, RHOA, ARPC3, AP1S1, NOSIP, SORL1, RBM25, CUEDC2, BAX, ARID5A, LAT2, TWF2, PSMB8, R3HDM4, SHISA5, ITGAL, CD40LG, APBB1, KBTBD2, SYAP1, SRP14, ANKRD44, ENC1, NDUFB4, PPP1R18, STMP1, NDUFS6, SRGN, ZC2HC1A, NDUFS7, OLA1, MIDN, ESYT1, CACYBP, PLEKHA2, HOXB2, ROCK1, EID1, TRIM22, PKM, WDR83OS, CTSW, ATP6V0B, LAPTM4A, SPON2, PLAC8, OSM, MYH9, PFDN4, PSMB6, ATP5MG, NAA50, NAA16, CLDND1, SYTL3, NAPA, TUFM, PSMB2, BUD31, EEIG1, CIAO2B, RPS4X, HSH2D, ATG2A, S1PR5, EIF3H, CUTA, BRD7, UBL7, SESN1, TCEA3, HMGB2, KLF10, PLK3, LAG3, MCL1, MPST, ELF1, NAAA, RNF166, AGTRAP, LMNA, SEC11A, CCDC141, LEF1, SUMO1, ANP32B, RNF181, AKNA, SSR4, NEFL, IFI16, DGCR6L, UFC1, B2M, TCEA1, PAG1, PTPRJ, PTRHD1, CMC2, NUCB1, B4GALT3, GNB2, FGFR1OP2, NPDC1, RAC1, CCND2, IL2RG, TYMP, RGCC, HLA-DRA, TNFAIP3, RPS18, REX1BD, MACROH2A1, ARF5, MRPS11, BTF3, OAS1, HMGN2, HAUS1, CTSC, MXD4, H3-3B, IFRD1, IDH2, SMAD7, HMOX2, MATK, DEK, RHOF, LTB, VAMP5, OGDH, RAB9A, ATP5MJ, TADA3, CARD16, PLIN2, CSNK1D, CNOT6L, CHD4, CCDC167, LSM2, MT-ND1, EIF4A3, BATF, NDUFAB1, ARHGAP15, KCNAB2, TAGLN2, SYNE1, ATRX, BACH1, GNAS, GLRX3, ATP5F1E, ABHD17A, CD7, APOL6, RPS25, ATP2A3, IDS, TAF10, TXN2, EIF4A2, RAB24, PDCD1, NME2, CDKN2A, PSMA3, PPP1R12A, HSP90AB1, DHRS7, UBXN4, BANF1, IQGAP1, PCNX1, RRM2, CHMP7, MAPK1, RPS27A, IRF7, DPP3, RPL18, AP1S2, PMAIP1, FXYD5, MT-ND2, AGPAT4, ELL2, PDCD6, MAT2B, UBE2D2, PSMD2, GLUL, C1orf162, GLIPR2, JAZF1, ST13, STAT1, BMAL1, HACD1, MCTS1, COX6C, MEA1, SLC25A46, CD8B, PPM1M, TIGIT, MRPL27, SKAP1, ARAP2, SNX20, HSPB1, ARMH1, STOM, S100A6, PSMA6, HDAC1, CASP4, UBE2L6, ADIPOR2, SRSF9, NRBP1, GALM, KPNB1, APEX1, TMEM183A, PDCD10, MIB2, HMGN1, AQP3, EIF2S3, NDUFB11, CST7, NDUFA12, MZT2A, IGBP1, LITAF, TNFRSF1B, NFKB2, PHLDA1, FCRL6, IL4R, MAFF, KLF3, COX7A2, FAM107B, SNX5, PITPNC1, VPS28, SIT1, SUPT4H1, JOSD2, MFF, PGLS, NONO, RBBP4, HSPE1, B4GALT1, SYTL2, IKZF1, RPA3, CD44, HMGN3, TPM3, CRTAM, TOX, BLOC1S1, AKAP13, NFATC2, RBIS, POLR2L, DUSP16, AURKAIP1, GID8, GZMA, RALY, GAPDH, COL6A2, FRG1, SLA2, ANXA11, CD3G, GABARAPL1, PLAAT4, TOMM5, NDUFS5, TBC1D4, COX7A2L, IKZF3, UBE2A, EPS15, UBE2B, COPS9, ZDHHC3, DNM2, OSTC, CEBPB, PATL2, SH2D1A, HOPX, SPAG7, ERN1, FLNA, PLXND1, TPGS2, IVNS1ABP, SELENOH, GTF2H5, M6PR, TAPBP, YARS1, NDUFA6, ETFB, SHKBP1, ARHGEF1, MTPN, TSPAN32, CXCR4, MRPS6, ZNF331, MAP4K1, TCIRG1, CCNL1, SCAND1, SMIM26, CD226, ID2, LYST, DOK2, PPP4C, CD27, PTGER2, PTPN12, LMNB1, COG3, PTGDR, NEU1, CD2, SND1, RNASEH2B, H1-3, PTPN7, TKT, CKLF, EPHX2, SPN, CLIC1, CDC123, ATP8A1, STAT4, TRABD2A, GMFG, HACD4, RAP1A, TAF12, TSEN54, PSMD3, YIPF3, ZNF207, GK5, CTSD, TXNDC17, RPS21, TNIK, RGS19, LSP1, FKBP3, GPX1, IL32, NABP1, CCL3, NCOR1, ABI1, LY6E, TMOD3, SRPK2, VAMP8, ADGRE5, TOMM7, PRKCB, CCDC88C, CTLA4, RAB29, CD59, MYBL1, XRN2, PIK3AP1, DGKZ, MAP2K3, ANP32A, ADAM8, RPL9, SLBP, MT-ND4L, CENPF, IAH1, EPB41, FIBP, CAP1, NPM1, SLF1, TPI1, RPL12, AHNAK, RBM8A, SIRPG, LTBP4, H2AC25, ZNF683, TYMS, SERPINB6, CSK, TAX1BP1, TTN, TNF, LSM4, FLOT1, GPR65, COX17, PAFAH1B1, PSMB3, PSMA5, RPS3A, TSPYL2, CALM2, DERL1, GZMB, SMS, RPS27L, RPL27A, IL2RB, CX3CR1, NDUFB5, COMMD8, POLR2G, HAVCR2, APOBEC3C, CLTA, ZNF292, B3GNT2, APMAP, YWHAB, ZAP70, FERMT3, ACIN1, CD96, PPIB, SDF2L1, NPC1, TCF7, RNF167, SUSD4, UBE2D3, DBI, SETD7, HSPA5, CES1, RPS19BP1, RAB11A, UQCRC1, SNRPB, FXYD7, ANXA1, ADSL, LGALS1, HINT2, RHBDD2, OXNAD1, PSMF1, ANKRD10, PRF1, DIP2A, ABLIM1, TTC38, IDI1, FCER1G, TMSB4X, GZMH, ATP5PF, GSTK1, LMAN2, VAMP2, SASH3, MT1X, TSC22D4, MBNL1, ARPC1B, ITPA, RASAL3, ANXA4, CYB561D2, H2AJ, ITCH, TYROBP, SEC61B, FCGR3A, PTPN4, TBCB, HNRNPUL1, RBM39, COPE, EPSTI1, SLX9, ADPRM, RPL11, HLA-F, SP100, CD79B, MOB1A, HDDC2, PDCD5, TOMM22, DDIT4, RPL41, UBR2, WAS, CD320, EEF1B2, SSBP4, ANP32E, ARHGAP25, CNBD2, NOP53, MYG1, DSEL, NUDT1, IFI35, SNX17, FOSL2, TNIP1, PRDX3, PDCD2, WDR45, HCLS1, SVBP, COMMD4, ADA, TAOK3, CELF2, MRPS12, NDFIP1, YPEL5, MCTP2, EVI2B, OGA, CD3D, WNK1, FOXP1, DNAJC7, SPPL2A, SLTM, SIRT2, RAP1GAP2, HPS1, GZMK, H2AZ2, ACP1, EZR, TMEM179B, UPF3A, WASF2, CCDC12, RNF19A, NDUFS2, CAPN1, ARID5B, TPP1, BRD2, MPC2, EBP, PTPN22, RAB11B, TCF25, CAT, LTAP1, FDPS, ZDHHC24, NDUFA1, DNAJC15, PSMD13, GPSM3, ZCRB1, SLC40A1, RPL7, TAP1, RPL18A, SRSF11, ATP5MK, PYHIN1, PIK3R1, PDHB, KIR2DL3, PSMD8, PEF1, CAPZB, RABAC1, TIPARP, CNST, NCOA1, TPR, SLC39A7, RPL13A, ABR, CD99, ANXA2, UBE2N, SNRPB2, ANAPC11, PIM1, CCT5, CHMP1B, NABP2, IDH3G, RCAN3, PSMB10, ST8SIA4, EIF3A, MTDH, CDC42EP3, VASP, DDX3Y, GSDMD, BAK1, LAMTOR5, PTGER4, DCAF11, CD300A, CIB1, TMED9, GUK1, TRPS1, AOAH, TRAF7, CXCR3, HNRNPF, CLEC2B, KLRB1, PASK, FKBP11, MRPS15, PPP1R16B, CLIC3, THEMIS2, TLN1, UBE2J1, P2RY10, SLAMF1, PARP8, RBM38, ITGA4, NLRC3, TNFRSF25, ATP1B3, EVL, CCR4, IFITM1, CD69, HNRNPA2B1, BTG3, PSMB7, SF3B4, CD52, ANAPC15, SF3B5, SFPQ, RPN1, RGS1, MAML2, COX5B, NUDT21, SELENOT, SH3BP1, LIMD2, C12orf75, CHMP2A, TRMT112, POLR1D, ARHGDIB, HSP90B1, RNPEPL1, MYO1G, SLC25A5, RTN4, DYNC1H1, ARF6, SMARCB1, TBC1D10C, FYN, RNF125, ARPC5L, SDHA, ARHGEF6, TNFSF9, SLC2A3, ATP2B4, NAP1L1, PPIA, BTN3A2, MAL, ALOX5AP, TSC22D3, BEX3, SRP9, MAD1L1, SOD1, SMARCA5, HSPA8, MBP, LYAR, GPR183, CREM, HLA-DQA1, CISD2, COX7B, TUT4, SRSF2, BACC1, TUBA4A, H2AZ1, FLT3LG, VDAC1, GPRIN3, CHCHD1, GBP5, DEF6, ADD3, LASP1, CMTM6, BLVRA, IFI27L2, GDE1, NECAP2, PRNP, NICOL1, UQCRH, RCSD1, ABRACL, IFNG, NIBAN1, HPRT1, NCF4, PIM3, KLRG1, EPC1, PIM2, AKIP1, FAS, PET100, HMGB3, CD4, RSL1D1, PLEKHF1, RPL5, NKTR, LEPROTL1, POMP, ATP5F1B, CYCS, DUSP1, STK17A, RPS6KA1, P4HB, PARVG, TXNL4A, SQSTM1, HSD17B10, NDUFS8, APOBEC3H, SLA, DBF4, DNAJA1, RGS3, TMEM243, GNAI2, YBX1, ADH5, SSR3, SLAMF6, DTHD1, FMNL1, ACADVL, AUP1, RPSA, SPSB3, EIF3G, TECR, CLEC11A, SNED1, SMCHD1, SSBP3, NCR1, KLHDC3, MGAT4A, ARHGDIA, GHITM, ATXN10, GTF3C6, CYRIB, ATP5MC3, FBL, SERPINB1, HMGA1, SH3BGRL, IL6R, OAS2, OTUB1, OGT, ADGRG1, RNF213, PRKAR1A, CST3, ARL5A, CCSER2, PSAP, ITGB1BP1, NR3C1, ENSA, YWHAE, MYL12A, HPGD, DBNL, CENPM, SERF2, TMBIM6, FKBP1A, DDOST, CCL4, SIPA1, SMC1A, RPL37, RPS9, CAPZA1, SERP1
